Paper: PMC11606173
Source: Rummagene, which extracts columns of genes from supplementary tables. Genes are given as human symbols even where the study used another organism, and not in the table's order.

Column: 13058_2024_1935_MOESM1_ESM.docx-0-Genes
Genes (12): SCARA3 TPST1 ABLIM3 GREM2 GAPDH PRKAR2B UTP20 TP53AIP1 EIF4EBP1 ID1 PDE8B MSMO1

Column: 13058_2024_1935_MOESM1_ESM.docx-2-Gene_Symbol
Genes (126): SLC22A1 ITGA9 ZDHHC14 HLA-E NFKB2 ATP7B SLC38A7 WLS ADCY10 PLD6 TNFAIP3 LIPA NFKBIZ CEMIP2 SEMA7A EML5 GPNMB LTA SCARA3 HLA-DQB1 TAP2 COL12A1 SQLE HLA-A GPRC5A C2CD2 AOC2 PYGM UTP20 CRTC2 BMPR1B MSMO1 MKI67 FZD3 CLCN6 EOGT CYP1B1 CTNS DHCR7 ABHD6 ACACA CRIM1 CYP51A1 CCR4 CTSA SLC12A4 EPHB2 DIPK1A TGFBR2 ESAM SLC43A2 FGFR2 CTRL CD83 LOC107987269 SLC26A2 ZBTB18 NAGPA PDZD8 MED12L ADAMTS3 SACS KCNJ14 EDN1 INSIG1 SLC16A10 LSR IL6ST FBXO10 ANTXR1 SLC6A6 OPRL1 DOK3 DISP2 DOCK3 AGPAT5 CGN PLEKHD1 GCM1 ATP2A3 SLC9A6 TAP1 S1PR3 FJX1 SH2D5 LIPG PCDH7 THBS1 SPNS2 STARD4 ITGB6 ADGRF5 DIPK2A TPST1 GREB1 CYP1A1 AOC3 LPIN1 SLC12A2 SCD GLA DNAH3 CRYBG3 SEC61A2 PHTF2 CDH24 DIAPH1 LDLR LCAT SC5D GPR3 ADM FLVCR2 CLU TNFRSF12A SECTM1 EGLN3 EPGN LRP12 TP53AIP1 PCDHAC1 SLC41A1 KRT15 SLC36A1 NEB UGT2B11

Column: 13058_2024_1935_MOESM1_ESM.docx-3-Gene_Symbol_1
Genes (72): RPL36A RPS11 CFAP410 C17orf58 RBP5 RPS16 SEC61B CDK2AP2 ID1 RPL23 SELENOH RPL26 DHRS4 H2AZ1 TCEA1 EEF1A1 MTHFD2 TPT1 TTLL1 TSEN15 S100P CALCOCO1 RPL31 CALML5 SYT17 TRAPPC6A EIF4EBP1 RPL12 TGM1 RPL7 RPS8 FOSB RPL13A COX7A2L SPINK8 SNX24 LRRC31 CTNNBIP1 ANP32A SMIM14 SIAH1 RSL24D1 TSC22D3 RPL34 WDR41 NOP53 FOS RNF187 TOMM7 NIPSNAP1 EDARADD DEPTOR RPS20 SEPTIN6 KRT23 NUPR1 RPS14 RCAN3 RPS27 ABLIM3 ACADSB UNC5B CRABP2 GADD45A PRKAR2B RPS15A RPL30 QNG1 ANXA9 MB H2BC15 PDE8B
